Paper: PMC8229229
Source: Rummagene, which extracts columns of genes from supplementary tables. Genes are given as human symbols even where the study used another organism, and not in the table's order.

Column: 12903_2021_Article_1683.nxml--Subgroup
Caption: A total of 11 phyla, 19 classes, **2**  Number of taxa in the six subgroups at each taxonomic levelCDCPCSHDHPHS
Genes (5): CP CS HP HTT MAP3K14
